Paper: PMC3916389
Gene lists read by software from the paper's tables and supplementary files (Rummagene). Names were converted to human gene symbols, whatever the organism studied; row order is not kept.

Column: ppat.1003904.s007.xlsx-Upregulated_Genes-Unnamed_0
Caption: a two-fold change in transcript abundance at 6 hours (genes in black; Figure 3B, **Table S5**)  The host genes upregulated during VACV infection at 6 hpi. Read counts included for all timepoints.(XLSX)  Click here for additional data file
Genes (485): DNA2, UBASH3B, ZBTB34, SYNCRIP, EDN1, ATAD3B, MYH15, PLK3, PRAME, DOK3, IFI44, HSPA1A, DNAJC27, CACYBP, HSP90AA1, EWSR1, ZNF160, MICAL1, SLC5A3, SPINDOC, MFSD2A, UHMK1, ZNF654, MICALL2, DNAH1, AHRR, SFMBT2, ZGRF1, CCDC150, CKS2, ANGPTL4, TM4SF1, SLCO4A1, NFAT5, MAP3K14, ZSCAN12, FN1, FST, ZNF280B, MT-CO1, DUSP6, ANKRD13D, PSMD1, UTP20, HSPE1, DGKH, WDR37, BDP1, STXBP4, ADAMTSL5, ZNF234, FOS, ALS2CL, ABCG2, CCNT2, HSPH1, PAPOLG, HNRNPL, HELLS, PRDM10, TAGLN, ANLN, AFG2A, ZNF136, TCIRG1, RHBDF1, MOB1B, CCDC17, IL1RAP, EYA3, TBC1D8, XYLB, RBM27, CD101, H2AC12, NR6A1, H2AC8, SPRY4, MST1R, PDZD2, AOC2, SLC36A1, WNK4, ZNF224, TRIB1, DGKE, RBIS, MYPN, HSPA1B, H2AC17, ZNF562, HSPB1, FNIP1, MAN2C1, ATP8B3, POMT1, ZBTB49, TICRR, MED15, TCP1, EIF2AK2, MAP4K3, ZNF594, CD44, STAMBPL1, ARK2C, DNAJB4, RYR3, SLC7A6, ZNF121, APOE, HES1, TPCN2, EIF5, SLC6A6, SPRY1, PAXBP1, RARS1, GNRH1, MED17, SLC22A23, ZKSCAN8, CGA, CIART, ZC3HAV1L, ADGRA3, TMEM86B, CHMP2B, STIP1, AK4, CLK1, CFAP70, CHRNA3, C17orf67, ZNF169, EARS2, PRTG, PIF1, ACAA1, SFXN5, HARS2, RC3H1, FUBP3, SLC9A5, LAMB4, NBPF10, LIF, UNKL, FAAH, MORF4L2, ACTG1, DDX5, BZW1, CGAS, NUP35, NPIPB3, ZNF335, PGGHG, LDLR, LAMA4, LEAP2, HERC4, SEMA4C, ZNF484, ST6GALNAC4, H3C2, PRR4, ANXA3, HNRNPU, HNRNPM, PAQR6, MAFG, PABPC4, FKBP11, UBAP1L, HSPA1L, SRRM1, TNFRSF10D, CEP43, ACTL8, PRDM15, HSPA4L, MT-CO2, SLC16A4, SLC25A37, NME1-NME2, WDR90, STARD9, PKDCC, CHORDC1, CNEP1R1, ZNF607, AHSA1, MAPKBP1, HOOK3, TOP1, SLC25A45, LTO1, LRIG1, PDE10A, DCBLD2, ZNF107, ZIC5, ZBTB37, ZDHHC11, HSPB8, LPAR2, ZNF567, ZDHHC17, ZNF789, MCU, H2AC7, PARD6G, VPS36, GABRE, CEP135, DOCK10, AGAP6, STAT5B, DFFB, AXL, AP1G2, FSTL1, OCLN, FBXL8, CFAP44, MICA, TUG1, PBLD, SERPINB5, PLXNB1, RBM5, ZGPAT, ARFGEF3, SEPTIN5, NPAS2, MAPK8IP3, ZNF14, ECM1, INSIG2, CHRND, LFNG, EEF1D, MTMR11, CLK3, H4C14, RBM14, CMYA5, LSMEM1, NPHP4, STAG1, ABCC5, IL6R, ZNF782, CTSK, ZNF785, ENO4, NEU1, HCFC2, NOTCH3, DIP2A, ATG14, CNPY2, SLC71A1, AP1S3, HMGCS1, STARD4, KPNA5, MC1R, REEP3, EIF4G2, DNAJB1, CLK4, ZBTB43, CRISPLD2, CFAP45, NOP58, NT5DC3, HSPA4, CLDN15, CENATAC, PDK3, FHIP2B, RBM3, LMO7, DDX47, ZNF432, PSMD12, MSANTD2, RFX3, ZNF841, LPIN3, CCNG2, ZNF44, ZNF721, ZNF431, ZNF708, ABCB6, HNRNPH1, HNRNPLL, H3C8, ITGA2, TMEM45A, PDE3A, TFPI, PPME1, HSPD1, HNRNPH2, AOC3, CLK2, NONO, CCDC62, TTN, RBP5, ZNF239, MACROH2A1, CAP2, FAM217A, GOLGA8A, SERTAD3, AKAP5, CORO6, PFKFB4, SERPINH1, H2AC4, NDRG1, MROH6, FAM193B, POLQ, ZNF326, MAPK15, CENPQ, NUP58, U2AF2, ZGLP1, PTCH2, ZNF267, UGCG, ZNF354B, ZNF780B, FSD2, EGR1, CLCN6, CPOX, PPTC7, HSPA6, LCAT, GDAP1, FAM3C, ZNF519, CCDC93, NDUFB8, CDH10, CHST15, IGFN1, ZDHHC11B, BAG3, MICB, ESF1, GIGYF1, PDLIM5, ZNF92, RBM26, ARHGAP11B, NKTR, DDX39B, DIP2B, NAALAD2, CRABP2, TWSG1, CLCF1, YJEFN3, TRAPPC14, CA9, ARID3B, P4HA1, SRRM5, FLVCR1, H3C1, POLR2B, SPG7, SQLE, FSD1L, FOSL1, HSPA8, CCDC157, ARHGAP19, WBP1, RAPGEFL1, ZBTB39, AKAP12, OTUD3, MAP3K6, TNPO2, PILRB, HSP90AB1, TUBA1C, SEMA4B, FHL1, MPP3, ZNF805, TEC, SLCO1C1, H4C3, VAMP1, CCNL1, MSS51, ZNF250, MEGF8, ABHD3, PHACTR2, MMP12, ATP13A3, NFXL1, TERT, RALGDS, LRP2BP, AMH, DNAJC25, NFKBIZ, ZNF692, JUN, CDK11A, EIF4A1, NEIL1, ZEB2, LUC7L, DNASE1, ANP32E, SLC2A1, PLAUR, CRY2, MRPL53, MAP4K5, ARRDC3, HMGCR, DHX9, GOLIM4, COL7A1, E2F3, DKK1, ZBTB48, MAPK8, ZNF337, MPHOSPH10, SNX16, DEDD2, CAPN15, LTB4R, FLRT1, ZNF675, SLC12A2, MYSM1, F3, POLE4, CELSR3, HELZ, FBXL6, SCML2, CDKN1B, GCNA, CLSTN3, ENGASE, H4C5, SPTB, MINAR1, PPFIA4, EMP1, PDS5B, LY6K, TTC5, DNAJA1, NFKBID, WDR81, DNAJA4, PUM3, AGO3, PTBP2, LY6G5B, PARD6B, PIEZO1, ARNT2, BNIP3, PLPP3, H4C2

Column: ppat.1003904.s006.xlsx-Table_S4-HITS
Caption: list of 34 genes that validated in the secondary screen (20% of those tested; **Table S4**)  Genes that validated as necessary for VACV infection in the secondary screen. Hits were either validated with more than 1 hairpin in one replicate, or were validated in more than one replicate.(XLSX)  Click here for additional data file
Genes (34): FARP1, CACNA1C, TAP1, EED, CNGB3, CTTN, JAG1, ANKRD17, ATP8B1, HSF1, CCR9, ZFP28, TNPO3, HSPA4L, PYHIN1, ARL4D, COPB2, OGT, NAA20, CST6, ITGB1BP1, TTLL1, DBNL, CES1, MBL2, DUSP12, IFT27, DUS4L, BUB3, ITM2B, SMYD5, RPS5, SKI, ZNF354A

Column: ppat.1003904.s009.xlsx-Sheet1-HSF1-Regulated_Genes_Upregulated_during_VACV_infection_-_Filone_et_al
Caption: number of HSF1-regulated HSP activators and cochaperones (AHSA1, BAG3, CHORDC1, STIP1) were also expressed (**Table S7**)  Gene list of HSF1-regulated genes upregulated during VACV infection. Genes upregulated two-fold at 6 hpi in our dataset (top) or at 4 hpi in Yang et. al. WTA-A [4] (bottom).(XLSX)  Click here for additional data file
Genes (35): HSPA1A, DNAJB2, DNAJA1, FKBP4, HSPB1, HSP90AA1, ABTB2, HSPA6, STIP1, SERPINH1, USPL1, BAG3, PDZD2, HSPH1, DNAJB1, ID1, JMJD6, HSPA1L, HSPA1B, KLHL25, IL6R, MRPL18, ZC3HAV1, DNAJB6, HSPE1, CACYBP, HSPA4L, TCP1, CAP2, ABHD3, HSPA8, HSP90AB1, HSPA4, CHORDC1, AHSA1

Column: ppat.1003904.s005.xlsx-Table_Paper-Unnamed_3
Caption: well (Figure 2A). The secondary screen was carried out with 3 independent biological replicates (**Table S3**)  Secondary screen data. The relative fluorescent units for Venus (under an early gene promoter) and mCherry (under a late gene promoter) were normalized to the average RFU across each plate. The normalized data for early and late gene VACV gene expression are provided with the information for each hairpin screened in the arrayed secondary screen format. Three replicates of the secondary screen are represented.(XLSX)  Click here for additional data file
Genes (168): LMBR1, ANKRD17, SLIT2, MARCHF3, RASL12, PHF11, TTLL1, NAA20, EPS8L3, INPP5E, JAG1, DBN1, SCNN1A, NPC1, ZNF331, OR8A1, IFT27, ESD, ZMYND8, COX6C, PCDHB2, NDUFS3, ATP6AP2, EED, SNTA1, RABGGTB, BUB3, CYP4F12, WNT4, NABP1, MBD5, HADHB, RGS11, ANXA6, ZFP28, EHMT1, FADS3, GLMP, UBE2D3, TNPO3, CCR9, MICAL2, COX4I1, CALCRL, RAP2B, TRPT1, FCER2, CYB561A3, DDAH1, RAB22A, RNF41, MMAA, AADAC, DGKB, PYHIN1, ZNF93, TMED9, MANBA, TFDP1, SMYD5, MBL2, GIT2, SH2D3C, PSMB5, EIF1AX, ITGB1BP1, TXNDC12, FCGR1A, TUSC2, SLC10A6, TP53RK, CACNA1C, PECR, SLCO1C1, CDK9, APOL2, DHX57, BRD4, MSL2, DCN, DHX33, CST6, SKI, AWAT1, HSF1, SLC4A8, PPIH, LNX2, ACOT9, UXS1, OGT, ITGA4, ITM2B, RASGRF1, SMG1, TRIP12, DBNL, CES1, TAS2R7, COPB2, HCN3, CNGB3, ZNF791, NFATC2IP, TRIT1, ARL4D, ITFG1, RBM10, SARS2, PPIL4, GDI2, S100G, MMP21, RPS5, APC, PLCL2, ATP8B1, ARHGEF26, GIMAP8, HSPA4L, PDE1A, CHFR, PFAS, PLIN2, FARP1, IL4, UBA52, RNFT1, ZNF354A, DUSP12, FANCL, CTSS, MBOAT1, TRIM10, SYT11, KCNIP4, HSD17B6, KIF5B, SLC7A9, GNPDA1, TAB2, GNGT1, ABLIM1, RPTOR, SENP5, CAPN1, EHBP1, TP53BP1, PLCZ1, DUS4L, BRSK2, COX6B1, PREPL, LSM2, IL2RB, SPRY1, KCNJ16, GLT8D2, GLRX, RHEB, ATG7, UFM1, RAD54B, DLAT, TAP1, CRYL1, CTTN, NCOA2

Column: ppat.1003904.s003.xlsx-Preliminary_Screen_Hits-Top_Genes_Ranked_by_Second_Best_Hairpin
Caption: genes identified in the top 500 genes in each replicate were considered candidate hits (**Table S1**)  Pooled Screen Data for Each Replicate. Table shows the genes overrepresented in each pool as analyzed using RIGER in Gene-e for the second best hairpin. The table indicates the presence (1) or absence (0) of each gene in the list of the overrepresented genes for each pool and for the average of all 4 pools (total number of genes or the top 500 genes).(XLSX)  Click here for additional data file
Genes (1688): ATP5PF, PDZRN3, FEM1A, TIGAR, RGS11, TOP3B, OR13C3, MGAT4A, ZNF521, ATP6V0D1, VN1R1, ELF1, PRDM10, RNH1, SPATA32, CRYL1, SLC35B4, CHRAC1, APOL2, IRF2BP2, STX7, STAMBPL1, TBC1D15, OSGEPL1, BCL2A1, OSR1, MXRA7, CD302, ST6GALNAC5, FOXG1, AKAP12, RHOC, COX7A1, C1orf141, FOXE1, ZHX1, MMP8, CPM, DGKD, NDUFS1, TMPRSS5, LSM2, FRAS1, FADS3, H2AZ1, TRAPPC2, DUSP8, DNAJC5, PSME4, ST7L, MAPK9, KIFAP3, RFX6, WNT4, PTGS2, SULT1C2, MUSK, DHX57, PHF10, PSG3, MCPH1, RAP1A, ANTXR2, PRSS38, GALNT5, NUP210, MAGEA2B, PTOV1, UAP1, NFIB, PDCD1LG2, LRP6, ITPR1, CBX3, MTTP, PPFIA2, SLC9A6, KAT7, P3H2, AP5M1, ABCG2, ZNF441, ABL1, BAAT, CACNA1C, GZMB, PARL, ENTPD4, CD6, ALOX15B, WWTR1, NUMB, TRIP12, IGF2R, KCNIP4, TEX10, ZNF662, TFAM, DBNL, MMP23B, HNRNPCL1, CDC42EP5, RAB11B, MRFAP1, DERA, FAM120A, SLC5A1, SHANK2, GNPDA1, NEB, HARS2, TPMT, TRMT1L, UBL5, IGFBP2, DNAH12, KCNQ2, LSM8, IARS2, PRDM9, KRIT1, GRSF1, SLC6A4, GPR52, SYT17, ERCC6, LSM1, ABCC8, A4GNT, COL2A1, CCDC28A, SLC7A11, CLEC2B, SH2D1A, PSMB5, CACNA1G, BDKRB2, ICMT, PTCD1, EED, GLRX, ZNF678, CNDP1, ARHGDIG, TBP, TMC2, AGA, KCNJ12, CCNB1, BLNK, HSPA2, CCR9, SLC26A8, FGF22, TP53BP1, TARS1, UFM1, MLH1, SLC26A4, CERKL, ACTN4, CCNDBP1, RARB, AP2A1, SCAF11, GPR183, CYP4A22, RGSL1, ANKRD17, COX4I1, ITM2B, GLIS3, BCL3, BUB1B, TNRC6C, PFN4, OR8U3, ARL13B, CTTN, COLEC11, GYS2, SLC36A4, CELSR2, EPS15, MOV10L1, NNAT, AP1S3, USP40, ATP8A2, CDK14, ARHGAP29, EPX, TNFSF15, RNF2, TULP3, DNAJC17, ARPC1B, CROT, VAV3, GABRG1, CALM3, RRAGA, FGD5, LANCL3, MAP2K4, TXNL1, STK38L, TMPRSS3, ENG, ACSM3, CENPF, RPL18, OR52I2, DNM1, NCR1, RASL12, DDX39A, SETD7, TF, PGAM1, BRSK1, SFXN5, ST6GAL2, SENP5, ATP6V0A4, SYT13, IFNB1, ADGRD1, EHMT1, RIPK2, UXS1, ATP7A, PHLPP2, SPG21, EFHC1, ZNF490, NAP1L5, CHCT1, TPST1, TNFRSF9, MYCBP2, DENND4A, DSE, CTU1, ATP6AP2, ARIH2, CATSPER2, KLHL20, PGA5, CLCN4, PPP1R12A, GLRA2, SERPINA7, MYT1, GIMAP8, ADAMTS19, ODC1, PLVAP, CLCA4, TOPBP1, HAS2, RTKN, CDC5L, SDR42E1, SPRY1, MLYCD, PFAS, KRAS, NIN, CUL3, ITGA4, H1-5, UTS2, CCDC126, GALNT7, SPO11, PAM, TRIT1, PNLIPRP1, IL36R, ZFY, AOC2, RECQL, HK1, CTCFL, SLCO2A1, MAPK15, B2M, TMPRSS11D, CDH18, ITGB1BP1, ARHGAP18, DCSTAMP, CFHR2, NFE2L3, EDNRB, DCT, TRIM3, RRH, PRKAB2, ABCA10, VAMP5, PRDX1, ACSM1, OR2K2, TBXT, SLC25A37, MVD, CXCL6, SLC19A1, MLNR, LTN1, AMELX, ASIP, KYAT1, TTC32, SUCLG2, RNF111, ZNF20, FUS, RAB39B, CCR7, OR8A1, C5AR2, PCDHA2, ZNF343, MAD2L1, DGKB, NCSTN, NLK, PCDHB13, HDAC11, VPS41, ITPKC, MMP27, RABL2B, ATP2A2, TNKS, STXBP2, KCNK10, NDST3, ASPH, SEMA4A, GZMM, NCF2, ARF6, IFNA8, DDX53, HES5, CRTC1, TNFSF13, SMYD5, USP33, TSPAN12, USP12, CENPI, ZNF213, VCF1, SLC39A10, SHLD2, GRIK5, CDK17, KBTBD3, GALNT10, LIN52, SDSL, CWH43, WRAP53, ISM2, HIBCH, TOR1A, PPIL4, ZNF792, BGLAP, SRP68, F2RL1, ACP1, F13B, ESD, LGALS3, PMP22, TRADD, SF3B2, NECTIN4, UBR7, ERCC3, HTR3C, CTNNBL1, VIT, MAPK6, THOC7, MTNR1A, NXN, MAN1C1, RAB9A, PLAAT4, ADCY2, SLC13A2, RAB11A, ZFP28, EMX2, TTLL1, UNC80, ACADS, HPS4, EHD3, CSTB, MLC1, TRIM15, IL7R, ZNF565, ADRM1, IK, PRG2, TTC8, RASSF5, SCN1A, MBL2, LBP, CD1E, MTMR14, NXPE3, TCF12, FEZF1, RALGAPA1, EIF1, SRSF10, WNK4, MANBA, CNTF, SCG3, ARHGDIB, IDI1, IGSF8, OPHN1, GALNT6, NMNAT1, MMAA, TNNC1, RORA, ANAPC10, CASD1, PGPEP1, PPIL3, DNAJA3, CTSK, CLEC4D, SUCLG1, LMBR1, OCLN, SHC1, BCLAF1, IFT140, KRT32, LRP10, TAAR2, SLIT2, KCNH4, MFNG, RCC1L, MOCS2, MED12L, BTG4, ARL6, SLC4A8, TSSK6, CYP11B1, PRMT1, GJD4, SLC41A3, EBPL, EDIL3, CREBL2, TRAT1, COX6C, DDX56, RGL1, ITGB7, DNAJB5, C1GALT1, FBN2, CCR8, DSG3, SLF2, SLC7A2, GRID1, FZD9, DPP9, CACNG4, AADAC, FCGR2C, SORCS3, UBE2D3, PTTG2, PIWIL1, CINP, SLC22A4, OR51F2, RASGRF1, USP48, GCAT, JAG1, DCBLD2, PECR, XRCC6, ROS1, GBE1, ARHGEF5, MRPL45, XPO4, ITGA8, GDPD2, BCL7C, TYRP1, SYT11, PLEKHH2, RHAG, CYP2A6, SERPINB11, GPR88, ZNF331, SPTBN2, HSPA4L, CST3, HSD17B7, PHEX, TMED5, TNPO3, PANK4, SLC23A1, PLA2G2A, GLT8D2, NAT10, SLA, FUT8, TPCN2, IL22, AGAP4, NR0B2, SLC5A7, RRAGC, TIMM50, DUSP12, ARHGAP32, CNN1, DDX59, HAL, SLC25A27, TRPM1, SPATA3, KDM5D, LZTS1, KCTD6, IL12B, ADGRL4, TSSC4, SLC12A4, MPO, ZNF148, SDCBP, DDB2, GDF5, PREP, DCAF12L1, RAB19, SCNN1A, TRIM44, THG1L, GPATCH1, KALRN, UNC5D, METTL18, SUCO, INPP5B, HOXC10, GNL2, PI3, SORT1, PHF11, SCNN1G, LANCL2, GAP43, EXD2, BPGM, SGMS1, TAB1, UGT1A3, TMED9, CD164, ACAT2, ALOX15, CDKN1C, EYA1, EIF2AK1, MAX, SGPL1, HNRNPAB, RAPGEF2, CSN2, TYW1, ZACN, CREM, SLC9A7, LMX1B, SLC16A4, ENTPD8, NAA25, GLYAT, GET3, EIF5A, SRP19, CAP2, FJX1, TAF7L, SPIN2A, SLC17A8, KIRREL3, ARHGAP6, PI4K2A, BLZF1, TCF20, HYOU1, SMARCB1, GRID2, CTSS, TRIM13, PRKN, VEGFD, CRIPTO, ADRB2, SLC5A8, EYA2, QSOX2, C3, PFN2, RAPGEF6, SLC23A2, IFNA1, PTPN7, SMURF2, SWSAP1, PRMT5, TFG, IL4, ELL, TMEM234, SRRT, ACP3, RHEB, ADAM9, KDM3B, POU2F1, FBXO15, MTREX, SERPINE1, SPTAN1, CHML, RNF19B, IRF6, STAM, SOS1, ATP8B1, SLC22A3, RPL30, IRAK1BP1, TFEB, GLS2, GFRA4, RNFT2, EPB41L3, CLCN2, PSMC4, STOM, STK24, SCN2B, DGKH, UBE2J1, CD180, MOGAT2, FH, ZFPM2, GPR22, STON2, GABRA6, ARF1, NCDN, FAHD2A, ZC3HC1, ZFP64, ZNF214, GPR155, GABRE, CDS2, CDK9, BHLHE23, INTS3, KLF11, NXF1, ZNF420, SLC1A2, OAZ3, KLHL7, GPR151, SPRYD7, EMC7, CBLN4, DSTYK, APOBEC3C, OR10R2, ITGAL, ZEB2, SLC35F2, AGBL3, ENTPD1, SKI, RFPL3, COX6B1, SAMSN1, GRIN2A, LARS2, TLR6, CYB5B, KCNN2, NUP214, MPZL3, SERPINA10, CYB5R3, IKZF2, SMARCA4, DDX24, PHTF2, TRAF3IP3, L1CAM, SNAPIN, CELF5, ZNF239, GPR160, KERA, ALDH9A1, SLC22A6, BRD4, SLC16A6, SEPHS2, TNFRSF10A, SLC37A3, NBEA, DHH, DLAT, PTER, HNRNPDL, TRMT13, CALM2, RSPO2, PARP14, RUNDC3A, PPP3CC, KCTD3, GALNT1, NOTCH3, HNMT, CPA2, CR1, IGFBP5, PROKR1, TMC3, GNGT1, POP5, TP53BP2, MS4A14, ZNF79, NMUR2, C5, FAM81B, HOXC5, RNF17, MAGEE1, BANF1, KCNS1, MELTF, PTPRO, TOM1L2, ARHGAP19, HIVEP3, MAOA, ATP5MC1, LBR, KRT10, WT1, FCAR, ESCO1, GALT, ABHD8, APOO, FOLR3, ZFAND3, MASP1, GLMP, ERGIC2, TAS2R10, ADGRE3, GALE, ANKFY1, ZNF786, ZNF791, UGT2B7, HADHA, HADHB, TSC1, SLC7A9, NAT1, TTN, KRT4, DSCAM, CEP78, MMP12, PPIL1, RHOD, ARRDC4, PLOD2, WNT11, FOXS1, OR6K6, TNP2, PKHD1L1, ACO1, RAD17, PYHIN1, AHR, KIR2DL5A, LYPLAL1, FAH, LOXHD1, NPLOC4, NAIP, IFT27, STAM2, NR1D2, CDC73, DMBT1, ROPN1, CYCS, PLAU, KRT23, ZNF280B, FZD7, TMEM192, SULT2B1, RDH14, PRDM13, RABGAP1L, SETBP1, SERINC3, PPP4R1, ATG16L1, LARS1, PROK2, CSTF1, ZNF354C, USP14, AMOTL1, POLR1F, DSPP, SLC39A6, MCCC2, NCAPG2, QRICH1, ARNT, ZNF383, RET, LTAP1, AADAT, PMS2, NHLRC1, MYOC, PPP1R3C, CGREF1, MICAL2, LNX2, SLC1A4, RELN, ABCG4, UBE2L3, FCGR2B, SLC25A5, IL17RE, SLC2A13, TMC4, SBNO1, LSAMP, GSTT4, LIG1, NAA15, SLC5A5, TAAR5, PPIH, IGFL1, ARHGAP35, CST9L, SHOX2, DAPP1, TRIM45, BRCA1, PBX4, SLC10A5, RBCK1, USP19, AARS2, GAMT, SPRY4, GNPDA2, USP53, CHD9, FGF16, PNLIPRP2, PHYHIPL, INSM2, ST7, FCGR1A, UBXN2A, GRIK2, SIRT4, ARHGAP25, PRPF6, SENP1, APOC2, PAK1, USP34, SUPT20H, KCNG4, RPA2, CRH, HSD17B6, PGM3, COX7A2L, SLC38A5, OR12D2, PCDH17, GHR, NMNAT2, CHRFAM7A, RNF183, OGT, GPAM, DYRK3, CSN3, CDC25C, TMIGD1, CAPN1, COPB2, UNC5C, ACAA2, ATP8B4, TUBA4A, LPA, DUS4L, RARS1, RHBDD3, MBD5, MED18, HOXA1, RBM25, FIP1L1, PHF1, PLCH1, RPS19, CACNG7, ZBTB1, SERPINA6, HUS1, SGTA, JUP, HGS, TBL1XR1, ADGRD2, SEC23A, LYPLA1, SLC22A15, GSDME, DHRS7, PPP1R9A, CHI3L1, MUC7, NDUFA9, MTHFSD, RAB23, SLC38A1, GTPBP3, TRPT1, GDI2, NECAB3, CAVIN3, ABAT, SLC6A6, CYP2C9, P4HB, SMU1, LCMT1, STRBP, DLG2, DLG1, MMP21, HTR3D, MAP3K8, FCGR2A, ELK3, ACOXL, ZNF496, ARHGAP31, FRS3, KCNJ16, ATP13A2, ARHGAP24, DLD, PCDH18, SERPINA1, MYL9, MRPS21, STAT5A, TGS1, BCL2L2, KIF5B, C14orf39, RNF133, KCTD8, SP1, HSD17B12, FPR3, NABP1, HADH, MSGN1, AGBL2, CNTRL, RNF10, PCDHB7, MRPL34, HIF3A, TAS2R8, PRDX3, FGF10, KCNJ8, EHBP1, ZSCAN20, PGRMC1, BHLHE40, MFHAS1, AIRIM, CD53, MMD, ZBTB45, PTPRT, AMDHD1, GPRIN1, HOXB7, NUDT9, ZNF354A, RHOH, SNX15, OAS2, CNTN2, BCL2L14, ITSN2, RNF41, UPK1B, MANF, CHRNB1, ATP6AP1, UGT2B11, SLC3A1, KCNK7, CLCN1, SMARCE1, ZNF681, RUMY1, ANKEF1, SLC35D1, COP1, TNNI3K, CCR5, SLC10A6, CYP4F3, TOP2B, PLD3, ACER1, GNAI3, RND3, ALDH1L1, HNRNPA3, LRP11, SALL1, TJP1, SOX14, MAPK3, SLC17A5, RABL6, SLC2A2, CLEC4A, MCHR2, NMNAT3, TXNDC8, TMED10, LRP12, VPS13D, PGM2, CLEC1B, INPP5E, PXK, NHLH2, IBA57, MAS1, ZNF132, STK39, CNNM2, ACOT8, SLC16A3, IL36B, ICAM5, ARHGEF26, KCNIP1, ZNF19, NR6A1, SLC18B1, SMG1, OPN1SW, DUSP14, DDAH1, USF3, PRKAG1, TSHZ1, ME3, ACKR5, GAD1, MCCC1, PIMREG, ATP8B2, H3C10, HAS1, CPA6, EGR1, LCP2, SLCO1C1, KIF20B, NEIL2, CPB2, HNRNPUL1, P2RY2, SRSF8, SLC25A1, SLC6A1, ZFP1, CALHM3, PCDHB3, H2BC5, ATP6V0A1, CYP2R1, TSEN2, POLR1C, S1PR4, FOXN2, KCNK9, SMPD3, P4HA1, S100G, ADAM19, HSCB, PTPN23, NLGN4Y, FABP6, PDIA5, VEZT, TRAF4, S100A6, NSMCE1, TRIM10, COPS6, SSX4, COX5A, PRG3, PTPRS, POLR2G, GAPVD1, GBGT1, LMO1, PDIK1L, COL11A1, ATP6V0E2, FCER2, CCS, ABCC1, DPYSL2, TRMT10A, KLHL4, MIOX, SMPDL3A, POT1, TXNDC16, TAF1, DBN1, NR2C2, TP53INP1, OR2T33, SGK3, SLC4A4, CXCR5, KLRF1, HCN3, SF3A2, C1orf74, ALDOB, MBOAT1, ABCA5, EME1, PTGES2, RPS5, B3GNT8, BPTF, CYB561A3, COLGALT1, EXOC2, TRPC4, MAN2B1, HS3ST4, NMBR, SERPINB5, SLC25A14, FLRT2, CCNI, KIR2DS5, CSE1L, MAP3K6, MTCH2, TRIML2, LILRB2, IL10RB, TATDN2, SNRPF, FSCN2, ZNF205, SAMHD1, RPS6KA1, IRF2BPL, SLC25A24, ZNF222, LIN37, OXSM, CENPA, SLC25A32, PNLDC1, SLC12A6, UBD, HABP2, PLCD3, OR14A16, AMN1, RPE, BUB3, HTR3B, TTLL2, A1CF, RGS13, CYP4F12, NOP53, RTN4RL1, ARHGAP12, ZNF408, SLC22A16, LYRM1, SLC24A1, ARSB, MSANTD2, FEZ2, ITGA10, RBM10, AIFM3, ATPAF2, MRPL32, CEBPD, SLC35D3, NDUFB9, OGFOD1, COXFA4L2, NUDT18, CNKSR3, NLRP7, C6orf118, PLXNA3, TRARG1, FUT3, UBAP1, HSPB8, RDH11, JAK2, OR52A1, DNAJA4, ADA2, ARL4A, GREM2, DTD2, INCA1, TTLL3, RGL2, RASA1, TBC1D9, TAF3, CDH3, SCN8A, JMJD1C, BAZ2A, SLC16A8, DPP8, MTSS1, LHFPL6, TBX21, CACNB4, DHX33, UGT1A6, ABHD10, CD80, SLCO3A1, MAPK8, EXOSC1, MSL2, TNNI3, SLC6A12, PTGER3, EPS8L3, WSB2, ADAMTS6, ATG7, ATP6V1C2, VANGL1, CHD5, CALCRL, NFATC2IP, SLC12A5, RGS1, PRKD1, ERAL1, PNLIP, SNTA1, MARS2, RLF, GABRA1, GCKR, HNRNPLL, TIMP3, NDC1, CYP17A1, SH2D3C, TEAD2, GLRA3, PSMD9, BNIP1, EIF1AX, CXCL16, CYSLTR2, PLIN1, ARHGEF9, CYP4B1, RIOK3, GNB4, NOS1AP, HPRT1, DNA2, BRSK2, FXYD7, DOCK9, NEK10, GSK3B, SIAH2, SMC1A, OGG1, AWAT2, CBLB, RAB3D, TDP1, SIGLEC8, MEX3B, SKAP2, TMEM9, NCF4, GUCY1A2, APC, FANCL, KPNA3, MED8, MRE11, DCN, CYP3A43, STEAP2, CHST5, PSMF1, SFMBT2, SLC26A1, XCL2, PRKCA, SRPK2, RNGTT, C6, NHLH1, RPP40, GNGT2, KRT36, TAB2, CEACAM8, NLRP2, ZFP14, HES1, NDUFS3, FCGBP, ARSJ, RABGGTB, LEP, CKS2, SLC35C1, IFNK, IFNLR1, THSD1, NOAZFP, ZFX, SOX18, COL9A1, RS1, RND1, RSPH1, CDK5R2, MED7, SEMA3E, HK3, DDX50, HSD17B14, TAP1, BOLA1, RWDD2A, SLC8A3, FZD4, CST6, RAB33B, TAS2R7, RHOT1, NHS, MANBAL, MED1, BTBD7, IRX1, PAICS, PCMT1, CTH, CNGB3, FARP1, SLC22A1, COQ2, RNF19A, GAL3ST4, RPP30, BRWD1, RAB2B, PCDHA7, FEN1, RAB6B, PKN3, GALNTL5, VCL, GIT2, ZNF93, PUM2, SLC25A3, KCNJ11, UBR5, FZD6, ADIPOR2, P3H1, SUPT3H, MBD1, DPYD, ALKBH3, CAPSL, TTBK1, PIGU, TRMT5, SLC43A1, FBXO21, FZD1, RNF123, NEDD8, GALC, TMED4, SPP1, NBEAL1, CTNS, ATF7IP, MYH2, GYPB, ZP4, G2E3, IL17RB, RAD54B, RNPEPL1, OR8B3, WNT2B, SLC9A5, B3GNT3, NFE2L1, FRMPD4, ALDH1A1, TUSC2, RABEPK, ELL2, MED27, NR2E3, CCL28, FOXP4, ERCC4, IMPDH2, SLC35B3, PRKD3, SLC39A3, CEACAM6, TMEM101, KRT24, MECR, KNDC1, GPR35, APOA2, BNC2, SPATA6, CNST, FBXL5, IL2RB, CLCA1, IGFBP1, HPD, ICA1, NCBP1, EFCAB5, ATP2C1, ANKRD40CL, ZWILCH, MRTFA, MTFR1L, FRS2, ARHGEF16, HOXA11, SERPINB12, FOXD4L3, TGFB3, GTF2H2, ZMYND8, ICAM1, AVIL, ZNF569, SCN2A, GNB1, TMLHE, HCFC2, IL12A, H2AC20, PCDHGB7, AIFM1, CABP1, TAS2R16, ACP4, HELQ, APOM, RAD52, RAB28, POLA2, CHRNB3, GOT2, ZNF324B, PEX3, LIMS1, ABLIM1, TXNDC12, ITPR2, LGR5, SMUG1, UBXN4, OR52A5, EZH1, UBE2W, AXIN1, RRAGB, TRIM47, AMH, ERBB3, CYP24A1, WNT2, CXADR, CNTNAP1, ATF4, AARS1, YES1, OVCH1, OR5P2, ZNF696, DERL1, HSP90AA1, CDH10, METAP1, RAB22A, SLC43A3, ASPA, RPGR, LUC7L, ELP3, CES2, RAP2B, ARL14, HMG20A, COL10A1, OR7C2, SLC29A3, KCNJ4, PARN, SLC35A1, PHB2, CEBPB, MS4A1, PDE1A, CCRL2, EXT2, MGAT3, KCNV2, ATP4A, SEC13, ACAD8, SPAG4, IFNL1, JHY, MOCS3, ANKS1A, PLCZ1, SLAMF1, BCCIP, TFDP1, LGALS8, PDGFRA, DNASE1L2, PPEF1, RBMS1, RHO, RASGRP3, IDI2, CTPS2, TRPC3, H3C8, WFDC10A, SLC16A11, MICALL2, AKT3, NDUFB6, CCT2, GNG7, ABCA7, HM13, SUSD6, ACOT9, PDE3B, OGFRL1, DPF2, POMT1, UBQLN2, GNG11, OSM, MEF2A, GLA, AK5, DONSON, NALCN, PALMD, SLC25A40, ABCD4, GOSR2, MRPS28, CHST14, RB1, AWAT1, NOLC1, PLCL2, OAT, OR2W1, KYNU, ACADL, KMT2C, AIF1, CNGA1, LRR1, CNNM1

Column: ppat.1003904.s008.xlsx-HSF1-regulated_genes-HSF1-Regulated_Genes
Caption: HSF1 bound to their promoters in multiple cell lines following a 42°C heat shock (**Table S6**)  Gene list of HSF1-regulated genes. HSF-1 regulated genes defined by at least a two-fold increase in expression and HSF1 bound to their promoters in multiple cell lines following a 42°C heat shock [21].(XLSX)  Click here for additional data file
Genes (60): HSP90AB1, DCLRE1B, HIBCH, DLC1, FBXL14, CLU, PDZD2, TRIM16, FKBP4, SNAP23, COL2A1, BAG3, GPN1, HSPA6, MATCAP2, HSPA1A, NUDC, MITF, THBS1, HSPA8, HSPE1, HSPA1L, NRG1, HSPB1, USPL1, BCL10, ALOXE3, DNAJB2, HSPA4, TENT5A, CACYBP, HSPA4L, CHORDC1, ZC3HAV1, DNAJB6, ABTB2, DUSP1, KLHL25, DNAJB1, IER5, TSPYL2, SERPINH1, PLOD2, NUDT9, SLC8B1, ABHD3, DNAJA1, HSPH1, AHSA1, HSP90AA1, HSPA1B, ID1, CSRP2, TCP1, CAP2, CRYAB, JMJD6, MRPL18, STIP1, IL6R
